Paper: PMC9290235
Gene lists read by software from the paper's tables and supplementary files (Rummagene). Names were converted to human gene symbols, whatever the organism studied; row order is not kept.

Column: 12872_2022_2759_MOESM3_ESM.xlsx-hub_WGCNA_genes-id
Caption: with the occurrence of DCM (r = − 0.64). Using both as core modules, 1**3**  Additional file 3. Hub WGCNA genes between normal and DCM samples
Genes (1042): ABCA10 ABCA4 ABCC3 ABCG2 ABI3BP ACACB ACE ACKR4 ACP3 ACR ADAM11 ADAM12 ADAM18 ADAM19 ADAM22 ADAMTS14 ADAMTS4 ADAMTS9 ADAMTSL1 ADGRA2 ADGRE1 AEBP1 AGBL2 AGTR2 AHNAK2 AIF1L AK5 AKR1B10 ALDH1A2 ALOX15B ALOX5 ALOX5AP ALX4 AMOT AMPH ANGPTL5 ANGPTL7 ANKDD1B ANKRD1 ANKRD2 ANKRD29 ANKRD7 ANO1 ANOS1 ANPEP ANTXR1 AOAH AOC3 AP3B2 APCDD1L APLNR APOL5 AQP3 ARG1 ARHGAP15 ARHGAP28 ARL11 ARSI ART3 ASPA ASPN ASRGL1 ATP1B3 AZGP1 AZIN2 B3GALT5 B3GAT1 BAIAP2 BCAT1 BCL11B BCL2L13 BCL6B BEAN1 BEND6 BICDL1 BLM BMP4 BMP7 BOC BPI BRINP1 BSPRY BST1 BTLA BTN3A1 BTN3A2 BTN3A3 C10orf71 C11orf65 C12orf75 C17orf107 C1QTNF2 C1QTNF3 C1QTNF6 C1QTNF7 C1orf105 C1orf162 C2orf72 C3 C3AR1 C3orf80 C5AR2 C8orf34 CA14 CA3 CABLES1 CACNA2D2 CACNA2D3 CACNA2D4 CACNB2 CALCOCO2 CAMK4 CAPN14 CAPN5 CAPN6 CARD11 CASP1 CBS CCDC148 CCDC191 CCDC192 CCDC3 CCDC69 CCDC80 CCL2 CCL24 CCN2 CCNA1 CCND1 CCND2 CCR1 CCR7 CD163 CD163L1 CD177 CD180 CD1C CD1E CD2 CD22 CD244 CD247 CD300LF CD300LG CD3D CD3E CD3G CD40LG CD48 CD5 CD53 CD5L CD6 CD74 CD83 CD8A CD8B CD96 CDC50B CDCA2 CDCP1 CDH17 CDH22 CDH23 CDH8 CEACAM19 CEMIP CFAP77 CFTR CHD5 CHDH CHGB CHI3L1 CHI3L2 CHODL CHPT1 CHRDL1 CHRNA1 CHRNA3 CHST6 CHST9 CHSY3 CIITA CILP CIMIP2B CIMIP6 CLCF1 CLEC4D CLEC4E CLEC4F CLEC7A CLEC9A CLXN CMA1 CNTNAP2 COL10A1 COL12A1 COL14A1 COL15A1 COL1A1 COL1A2 COL22A1 COL24A1 COL3A1 COL5A1 COL6A6 COL8A1 COL8A2 COLGALT2 COMP COQ8A CORIN CPA3 CPAMD8 CPE CPM CPO CPXM2 CR1 CRABP2 CRACD CREB5 CREG2 CRHBP CRISPLD1 CRTAM CRY2 CRYM CSDC2 CSF1R CSTA CTHRC1 CTLA4 CTNNA2 CTSG CTSK CTSW CX3CR1 CXCL10 CXCL11 CXCL12 CXCL14 CXCL6 CXCL9 CXCR4 CXCR6 CYBB CYP3A5 CYP4B1 CYP4Z1 CYTL1 DACT1 DDAH1 DDN DGKI DHCR24 DHRS7C DIO2 DKK1 DLEU7 DLGAP1 DLK1 DNAH6 DNAH8 DNAJC22 DNM1 DPEP2 DPT DPYSL3 DRC11 DRC2 DRP2 DSCAML1 DTX4 DUOX1 DUOX2 DUOXA1 ECHDC3 ECM2 ECRG4 EDIL3 EDN2 EGR1 EGR2 ELAVL3 EMB ENC1 ENPP2 ENPP3 ENPP6 ENTREP2 EOMES EPB41L4B EPCIP EPHA3 EPHA5 EPHX2 EPN3 EPS8L3 EPSTI1 ESM1 ESR1 ESRP1 ESRP2 ETNPPL EVC EVI2A EVI2B EXT1 EYS F13A1 F2R F2RL2 F5 F7 FADS2 FAM107A FAM180B FAM216B FAM222A FAM78B FAP FARP1 FAT3 FBLN7 FBXL2 FBXO17 FBXO39 FCER1A FCER1G FCGR1A FCGR3A FCMR FCN1 FCN3 FCRL3 FCRL5 FCRL6 FER1L5 FERMT1 FGD2 FGR FHAD1 FLRT2 FLT3 FLVCR2 FMO1 FMOD FNDC1 FOSL1 FPR1 FPR2 FREM1 FRMPD1 FRZB GABBR2 GAL3ST4 GALNT5 GALNT6 GAP43 GAPT GATA2 GATM GBP4 GBP5 GBX1 GCKR GDF6 GDNF GFI1 GFI1B GFPT2 GGH GLB1L2 GLI1 GLI2 GLT8D2 GLYATL2 GNA14 GNMT GOLGA7B GPA33 GPC3 GPC6 GPM6A GPR12 GPR173 GPR183 GPR34 GPR61 GPR68 GPR84 GPRC5A GPSM2 GPX3 GRB14 GRB7 GREM1 GRIA1 GRIK4 GSTM5 GTF2IRD1 GZMA GZMB GZMH GZMK HAPLN1 HAS2 HAVCR2 HCAR2 HCLS1 HDC HEPH HERC5 HERC6 HESX1 HEY2 HHIP HIF3A HJV HLA-DMA HLA-DMB HLA-DOA HLA-DPA1 HLA-DPB1 HLA-DQA1 HLA-DQB1 HLA-DRA HLA-DRB1 HMGCS2 HMGN1 HMOX2 HOGA1 HOPX HPGDS HPR HPSE HS3ST1 HS3ST2 HSH2D HTR2A HTR2B HTRA1 HYAL4 ICOS IDI2 IDO1 IFI30 IFI44 IFI44L IFIT2 IFIT3 IGF2BP3 IGFN1 IGSF1 IGSF10 IGSF22 IL10 IL17D IL17RB IL17RD IL1R2 IL20RA IL21R IL2RA IL2RB IL2RG IL31RA IL33R IL6 ILRUN IMPA2 INKA2 INSYN1 INSYN2A IP6K3 IQSEC3 ITGA5 ITGAL ITGAM ITGAX ITGB7 ITGBL1 ITIH5 JAM2 JAM3 JAML JCHAIN KANK4 KCNA7 KCNH2 KCNH4 KCNIP1 KCNIP2 KCNJ1 KCNJ11 KCNJ14 KCNK13 KCNK17 KCNMA1 KCNMB2 KCNN3 KCNS2 KCNS3 KIAA1755 KIF21B KIT KLF15 KLRB1 KLRC1 KLRD1 KLRF1 KNG1 KPNA2 KRT80 KYNU LAD1 LAMA4 LAMB4 LAMP5 LAPTM5 LBP LCK LCN10 LCN15 LCN6 LCNL1 LEF1 LEFTY2 LGI1 LGI3 LGR6 LHCGR LIF LILRA6 LIPG LIPH LMAN1L LMNB1 LMX1A LMX1B LOXL2 LPAR4 LPCAT3 LRMDA LRRC10 LRRC15 LRRC17 LRRC3B LRRC55 LRRC71 LRRC8E LRRN1 LSP1 LTBP2 LUM LY9 LYPD1 LYPD5 LYVE1 M1AP MAFF MALRD1 MAOA MAP2K6 MAP3K6 MAP3K7CL MAP6 MAPK10 MARK3 MARVELD1 MATN2 MCEMP1 MCF2L2 MDH1B MEDAG MEFV MEOX2 MFAP2 MFAP4 MFSD2A MGST1 MID1 MKX MLLT11 MME MMP11 MMP16 MMP19 MN1 MOCOS MOXD1 MPP3 MRAP2 MRO MS4A1 MS4A2 MS4A4A MS4A6A MSR1 MSS51 MSTN MTMR11 MTURN MX1 MX2 MXRA5 MYB MYBPC1 MYC MYCN MYH10 MYH11 MYH6 MYL1 MYO10 MYO16 MYO1D MYO1H MYOC NALF1 NALF2 NBPF1 NCKAP1L NCS1 NDC80 NECTIN1 NEFH NEK11 NELL2 NGEF NHSL1 NKG7 NLGN3 NLRC3 NLRC4 NME8 NOD2 NPAS3 NPPC NPTX2 NR4A3 NREP NRG1 NRK NRP2 NRXN2 NSG1 NT5E NTF3 NTM NTRK2 NYNRIN OAS1 OAS2 OAS3 OASL ODC1 OGDHL OGN OLAH OLFML1 OLFML2B OLFML3 OLR1 OMD OMG OPCML OPN4 OSBP2 OSM OTULINL P2RX1 P2RY10 P2RY13 P3H2 P4HA3 PACSIN1 PAMR1 PAPLN PAPSS2 PARVB PCDH19 PCK1 PCNT PCNX2 PCOLCE2 PCSK2 PCYOX1L PDE1A PDE5A PENK PER2 PHACTR3 PHF24 PHLDA1 PHYHD1 PI15 PI16 PIERCE2 PIEZO2 PIK3R5 PIM1 PITPNC1 PKD1L2 PKP1 PLA2G12B PLA2G2A PLA2G4F PLA2G7 PLAC8 PLAGL1 PLCD3 PLCD4 PLCH2 PLD5 PLEKHH2 PLPPR4 PLXDC1 PLXDC2 PLXNB1 PLXNC1 PMP2 PNMA8A PNP PODN POLE2 POLN POSTN PPL PPP1R36 PPP2R2B PPP3CC PRELID2 PRF1 PRG4 PRIMA1 PRKAG3 PRKCQ PRMT2 PRODH PROM1 PRR15 PRR5L PRRG3 PRSS35 PSD2 PTAFR PTDSS1 PTGER2 PTGFR PTGFRN PTK7 PTN PTPN22 PTPN5 PTPRH PTPRT PTX3 PURG PYHIN1 QPCT QRFPR RAB40A RABGAP1L RARRES1 RASEF RASGRP1 RASL11B RBM47 RCC1 REELD1 RELN RGL3 RGR RGS13 RGS17 RGS4 RGS9BP RHBDL3 RHCG RHNO1 RHOH RHOU RIMS4 RIPOR2 RIPOR3 RNASE2 ROBO2 ROR2 RSAD2 RSPO3 RTKN2 RTL3 RTP4 RUMY1 RUNX2 RUNX3 RYR3 S1PR5 SAA1 SACK1F SAMD3 SAMD9L SAMHD1 SAMSN1 SARDH SASH3 SAT1 SCARA3 SCG2 SCG5 SCGB1D2 SCGN SCIMP SCIN SCML4 SCN11A SCN2B SCNN1A SCRG1 SCUBE2 SDR16C5 SEC14L2 SEC14L6 SELE SEMA4B SEPTIN1 SEPTIN6 SERPINE1 SERPINE2 SERTAD4 SERTM1 SESN3 SEZ6L SFRP1 SFRP2 SFRP4 SFRP5 SGCE SGPP2 SH2D1A SH2D1B SHANK2 SHISA2 SHISA4 SHMT1 SIDT1 SIGLEC10 SIGLEC14 SIGLEC7 SIGLEC8 SIGLEC9 SIRPB2 SIT1 SKAP1 SLA SLAMF6 SLAMF7 SLAMF8 SLC11A1 SLC16A2 SLC16A6 SLC18A2 SLC19A3 SLC1A7 SLC22A16 SLC24A2 SLC24A4 SLC25A18 SLC25A34 SLC29A2 SLC2A1 SLC30A10 SLC35F1 SLC44A5 SLC4A8 SLC52A3 SLC5A1 SLC60A1 SLC6A4 SLC6A9 SLC7A7 SLC7A8 SLCO4A1 SLCO4C1 SLFN12L SLFN13 SLIT2 SLIT3 SLITRK4 SMOC2 SMTNL2 SMYD1 SNCA SNCAIP SNTG2 SNX10 SOCS2 SOCS3 SOX8 SPATA18 SPATA4 SPATA6L SPN SPP1 SPTSSB SRARP SRGN SRRM4 SSC5D SSTR5 SSUH2 ST3GAL5 ST3GAL6 ST6GAL2 ST6GALNAC5 ST8SIA1 ST8SIA5 STAB2 STAC STAMBPL1 STARD5 STAT4 STK32A STON2 SULF1 SULT4A1 SUSD4 SVEP1 SYN2 SYN3 SYNPR SYT12 SYT13 SYT17 SYT9 SYTL2 TANC2 TBX21 TBXAS1 TCEAL7 TCF21 TCF24 TCHH TDRD9 TENM4 TENT5B TENT5C TESPA1 TEX35 TF TFAP2C TFEC TFPI TGFB2 THBS2 THBS3 THBS4 THEMIS THY1 TIGIT TIMP2 TIPE3 TLR2 TLR7 TLR8 TLX1 TMEM119 TMEM130 TMEM151B TMEM156 TMEM163 TMEM178B TMEM200A TMEM200B TMEM231 TMEM233 TMEM35A TMEM40 TMEM45A TMEM63C TMEM98 TMIGD3 TMT1B TNFRSF11A TNFSF15 TNMD TNN TOGARAM2 TOP6BL TP63 TPO TPPP2 TRAF1 TRAF3IP3 TRANK1 TRAT1 TREM1 TRIM14 TRIM17 TRIM45 TRO TSPAN8 TSPOAP1 TTC23L TTC9 TTLL3 TTLL9 TUBA3C TUBA3D TUBA3E TUBAL3 TUBB4A UAP1 UBASH3A UBE2L6 UNC5B VAT1L VCAN VDR VEPH1 VGLL2 VIT VSIG4 VSTM5 WNT9B WWC1 XAF1 XG XKR4 ZBP1 ZC3H12B ZDHHC9 ZMYND12 ZMYND15 ZNF114 ZNF365 ZNF423 ZNF536 ZNF682 ZNF831
